Paper: PMC13776860 (part 1 of 4)
Source: Rummagene, which extracts columns of genes from supplementary tables. Genes are given as human symbols even where the study used another organism, and not in the table's order.

Column: jcb_202512170_datas1.xls-627interactions_7clusters_full-gene_name
Genes (435): PGGHG, ZNF250, AOC3, ZNF34, FRS3, DLG4, SCAND3, ARID3B, ARL5B, PANK1, TNPO2, SBNO2, ZBTB10, TADA1, RAB20, ZDHHC11, ZBTB5, PHF13, BCL2L2, HLA-DOB, SPTBN5, LYSMD3, CSRNP1, MED26, SMG9, CYB561D1, FOSB, BHLHE40, PIK3R2, USP38, PELO, ZNF830, NXT1, RNF139, ETV3, EXPH5, CCDC106, LMBR1L, C7orf25, ADAMTSL4, RAI1, TROAP, ZNF738, ZNF816, TMEM63A, NOG, GCNA, BLOC1S3, ZNF324, ZYG11A, MFSD2A, LRRN4CL, PLEKHA3, PDGFB, SPMIP1, MTFR2, HOXC11, CITED4, CEP89, TSPYL4, KMT2E, ZNF264, GABBR1, FBXO33, ZNF551, SNIP1, TTC9C, PDK4, ABHD13, WEE1, REXO1, ZFAND3, CRABP2, HHIPL2, EFNA1, PKN3, LRFN1, MRFAP1L2, ZNF408, UTP23, VAMP2, PAPOLG, SLC61A1, ZNF596, ZNF699, ZNF557, KIF18B, SPIN4, B4GALT5, MAN2C1, SGSM2, ZNF416, SDHAF1, ZNF417, LYPLA2, CIPC, FOXL2, LPIN3, CPEB2, ARID4A, RNF207, BMF, ZNF721, PPARD, ZBTB49, PABPC1L, EXOC8, ZBTB34, ZFP36, MIDN, PPP1R9B, TONSL, RAB2B, RSBN1L, BEST2, ATP23, ZKSCAN4, ZNF251, IRF1, SMNDC1, SLC30A1, ZIC2, NFKBIA, ARHGAP39, CYP26B1, CBX4, DNAJC25, ZNF223, PER1, SERTAD1, SPECC1L, PPP1R3C, ZNF823, MYADM, NUTM2B, CENPC, KLHL24, HAPSTR1, ZNF565, CILP2, TRIM36, TMCC1, ASB7, SPATA20, UHRF1, ALS2CL, MIER2, SIPA1L3, PRR3, JRK, BAAT, MIDEAS, RNF11, IRGQ, ARL8A, DCUN1D3, RSBN1, CDKL3, KAZALD1, ZHX2, KDM4D, ZNF304, EIF1AD, TCIRG1, SV2A, ANKRD36, ATXN7L3B, SPRY2, ITGA10, TP53RK, YPEL5, EPS8L2, ZCCHC3, TFAP4, KLF9, CLDND2, MST1R, SMAD7, AMOTL2, VPS72, TUFT1, PNPLA7, NRBF2, CHTF18, CLCF1, ZNF791, CCDC186, ZNF383, MSLN, FCSK, ZNF799, RSPRY1, LAMC3, CCNG2, OPLAH, NUAK2, ZNF574, RGS2, CREBRF, FRAT2, ZNF225, CCDC150, CRKL, CEP152, COL11A2, NRARP, ZNF550, MAFG, ICAM4, THAP2, KMT5C, ZBTB33, ATXN7L1, UNC13D, YOD1, MAX, C8orf58, EFCAB12, NR1D1, POPDC2, HYCC2, TERF2IP, MSL2, UBQLN2, ASGR1, C11orf68, HMOX1, CLSTN3, MKX, NPC1L1, WDR90, BCDIN3D, HAUS2, ZNF57, NBEAL2, MARS2, PLEKHS1, PEX12, ADO, LAMA5, RAB33B, PNPLA8, PEX11B, VCPKMT, SDE2, KIF2C, PSRC1, FBF1, DDN, PCF11, GNRH1, SFI1, ARHGAP4, H4C16, HDAC7, NR4A1, DKK1, VGLL4, PPP6R2, PYGM, CROCC, SPATA2, SLC30A7, CDCA8, LLGL2, PMEPA1, ZBTB26, PARD6B, CENATAC, KBTBD6, DHRS11, BCL3, TENT5C, PLEKHG4, TTLL3, CDR2, OCLN, CCDC57, SLC9A3, LINS1, MTA1, PDCD6, SERTAD3, NOCT, NUP50, PPP1R18, DYRK3, CTPS1, NEIL3, ACSF2, HMGXB4, GOLGA8B, NUTM2E, NPAS2, ZNF805, OVGP1, PDGFA, ZNF117, TSLIG2, RPUSD2, PWWP3A, ZNF296, ZNF585B, ZNF668, VAMP1, BLOC1S4, FANCA, WHAMM, AGAP4, RCAN1, ZNF230, ZNF184, TBC1D8, CRY2, KLF10, KSR1, RANBP6, LIF, ISYNA1, PPP1R3D, HPDL, RNF103, CREBZF, CDT1, ZNF394, CD14, DNAJB9, APOE, ADRA2B, SP4, IRF2BP2, RGL3, ZNF283, RBM6, TBC1D20, HPX, DCAF4L1, GTF2IRD1, ZNF211, MLLT10, TOR1AIP2, GOLGA8A, ZNF236, CCDC9B, ARF6, STAT5B, ADAMTS10, RGS16, SEMA4C, PHAF1, CPNE7, NEK6, MPP3, WDR97, TNS2, CCDC78, DYNLT2, VARS2, BCL7A, PYGO2, IRF2BPL, ARL6IP1, IER2, TLNRD1, AP1G2, MAP3K12, FKRP, CPSF1, BICRA, ADRB1, ANKRD1, HJURP, FAM53B, AFG2B, PLPP3, KCTD11, ZNF12, KLHL31, MAPK8IP3, DLX1, PLAG1, CCDC12, ZNF555, DUSP7, LZTR1, ZNF792, PRRC1, SNRPA, BORA, ZBED11, BRD9, BCL2L11, B4GALNT4, TAF1D, NAA40, CHPF2, EID2B, PHF12, NEURL4, EIF2AK3, LIN52, ZBTB14, DUSP11, MKRN3, PLCXD1, JUND, CUEDC1, AURKB, RAB5A, LEMD3, ZNF248, RSRP1, TBC1D12, LSMEM2, RGMB, ID2, TIGD1, MSL3B, CCNL1, LNP1, TENT5B, SPIRE2, ZNF526, JUNB, ZNF436, TRIB1, MB21D2, ATOSB, PLPP6, DLX2, TBCC, ARID3A, ZNF547, C1orf216, SCN1B

Column: jcb_202512170_datas1.xls-627interactions_7clusters_full-id
Genes (434): NEK6, ZNF574, RPUSD2, CCDC78, ETV3, ZNF565, ZNF12, RNF207, ISYNA1, PNPLA7, ASGR1, ZNF394, RCAN1, TRIM36, FKRP, ZNF230, ARL6IP1, TMCC1, NR1D1, BCL2L2, MLLT10, OCLN, PPP1R18, KLHL31, CREBZF, MAFG, LOC124906262, TUFT1, EXOC8, JRK, USP38, PHF12, GABBR1, WEE1, SPATA20, THAP2, PMEPA1, PIK3R2, NUTM2B, PDGFB, DNAJC25, ZNF211, GOLGA8B, TOR1AIP2, PEX12, TADA1, RSBN1L, VAMP2, ZNF57, SLC30A7, ZBTB26, CCNL1, SCN1B, TSLIG2, RSRP1, CYB561D1, PKN3, ID2, SMG9, SPIN4, CLCF1, MTFR2, ADO, NUAK2, TBCC, YPEL5, PYGM, NPAS2, JUND, SMAD7, LLGL2, EIF1AD, RAB5A, ARL8A, MPP3, TBC1D8, PWWP3A, SNRPA, SNIP1, ATXN7L1, HMGXB4, ARF6, ZNF551, MIDN, SCAND3, ZNF225, LYPLA2, AOC3, C1orf216, KCTD11, LYSMD3, SDHAF1, TENT5B, BHLHE40, BORA, ZNF792, CDT1, ADRB1, HHIPL2, RGS2, LIN52, ICAM4, ZFP36, ZNF34, ZNF248, CUEDC1, CRKL, EPS8L2, NRBF2, HLA-DOB, DHRS11, PHF13, HJURP, ZBTB33, FOSB, ZNF223, CREBRF, SPECC1L, MAPK8IP3, ZNF585B, DYNLT2, PPP6R2, AGAP4, SV2A, PLAG1, WHAMM, BCL2L11, ZNF699, SBNO2, NUTM2E, FCSK, PER1, ARHGAP4, PPP1R3C, FANCA, KLHL24, KLF10, KAZALD1, PLEKHG4, NOCT, SERTAD3, NFKBIA, ZBTB34, CCDC186, AMOTL2, ALS2CL, CIPC, DDN, POPDC2, SPATA2, ZNF799, DUSP11, IRF2BPL, HOXC11, SPIRE2, CLSTN3, TNS2, SLC30A1, ADAMTS10, SIPA1L3, RGS16, PDCD6, ATOSB, SFI1, NR4A1, ANKRD1, ARID3B, DLG4, SLC9A3, ANKRD36, MB21D2, C8orf58, PLEKHA3, PGGHG, YOD1, BAAT, UBQLN2, IER2, MARS2, ZNF250, VAMP1, PEX11B, IRF1, RSPRY1, SP4, CHPF2, ZBTB10, TSPYL4, TIGD1, RNF11, COL11A2, AURKB, PABPC1L, GNRH1, ZFAND3, KMT5C, ZNF596, ZNF805, CILP2, ZNF830, PLCXD1, TERF2IP, FOXL2, KDM4D, CDCA8, CITED4, ITGA10, RAI1, DCUN1D3, EFCAB12, ZNF416, DLX2, CSRNP1, CCNG2, DLX1, HDAC7, IRGQ, HYCC2, NPC1L1, MAN2C1, PRRC1, B4GALNT4, HPX, NEURL4, MSLN, CPSF1, HPDL, TTC9C, TNPO2, NBEAL2, ZBED11, CEP89, MED26, ZNF283, PANK1, ZIC2, CENPC, B4GALT5, BCL7A, KIF2C, PDK4, MFSD2A, BMF, TBC1D20, RNF103, GCNA, UNC13D, FAM53B, ATXN7L3B, ZNF264, LNP1, CLDND2, H4C16, NEIL3, VARS2, CHTF18, SPRY2, APOE, ZNF823, TCIRG1, RGMB, PDGFA, RNF139, ZNF296, TAF1D, VGLL4, ARID3A, CROCC, MRFAP1L2, ATP23, NOG, OPLAH, KIF18B, ZNF816, BEST2, PLPP3, MYADM, ZNF236, MIER2, CYP26B1, SGSM2, DUSP7, TP53RK, LPIN3, ZNF550, ZBTB5, ZNF547, HAPSTR1, PNPLA8, NXT1, WDR90, BCL3, FRAT2, PPP1R9B, ZNF526, AFG2B, HAUS2, ZNF251, CCDC150, ACSF2, MSL2, KLF9, CDKL3, BLOC1S4, WDR97, ZNF408, PELO, SLC61A1, TBC1D12, NUP50, OVGP1, FRS3, TMEM63A, ZNF436, ZNF184, EFNA1, MST1R, PSRC1, HMOX1, LAMC3, RAB33B, ZNF324, MAX, ZNF555, RAB20, LRRN4CL, REXO1, PAPOLG, NRARP, PLPP6, ZNF721, MKX, CDR2, ZNF383, VCPKMT, BCDIN3D, NAA40, ADRA2B, C7orf25, IRF2BP2, UTP23, CPNE7, LSMEM2, SEMA4C, CPEB2, CEP152, TRIB1, CBX4, RGL3, ZNF738, RANBP6, TENT5C, LINS1, RSBN1, JUNB, PLEKHS1, PARD6B, PRR3, CRY2, LIF, CD14, ZKSCAN4, ARID4A, GOLGA8A, LZTR1, MIDEAS, ZNF791, ZYG11A, TLNRD1, CRABP2, ZNF668, CCDC12, CTPS1, ZHX2, BLOC1S3, MTA1, PPP1R3D, ZBTB49, SERTAD1, LRFN1, ABHD13, ZCCHC3, BRD9, KSR1, ZDHHC11, LEMD3, ARHGAP39, TONSL, TROAP, ZNF304, DCAF4L1, AP1G2, RAB2B, ZNF417, UHRF1, C11orf68, SMNDC1, EID2B, EXPH5, ADAMTSL4, MAP3K12, SPMIP1, LMBR1L, ARL5B, KMT2E, ZNF557, KBTBD6, CCDC106, DYRK3, SDE2, ASB7, PYGO2, TTLL3, MKRN3, PCF11, FBXO33, STAT5B, DNAJB9, RBM6, CCDC57, ZBTB14, DKK1, GTF2IRD1, SPTBN5, PPARD, VPS72, FBF1, CENATAC, TFAP4, EIF2AK3, CCDC9B, PHAF1, BICRA, LAMA5

Column: jcb_202512170_datas2.xlsx-Splicing_candidates-geneSymbol; jcb_202512170_datas2.xlsx-Splicing_candidates-gene_name
Genes (27): DESI1, ISCU, ERCC1, CENPV, ENOSF1, RPL3, MITD1, PCNT, HSP90B1, PSME2, EEF1B2, MSLN, RFNG, DDX1, RPL41, GGT1, SKIC2, SMTN, GADD45A, NFKBIA, PHPT1, DRAP1, CNKSR1, ARL6IP4, KLF4, BSCL2, RPS24

Column: jcb_202512170_datas2.xlsx-siCon_cyto_vs_siCon_int-geneSymbol
Genes (997): EGF, PPP4R3A, NOD1, PGAP2, RDH16, WBP1, SLC25A28, IKBKE, DGKD, PRPF40B, LTBP1, BTRC, OSBPL7, LZTR1, LAMA5, SNRPB, LIN37, WDR37, TEX264, RNF13, SLC52A2, AGPAT3, TAF1D, TCEANC, NAPRT, NFKB1, RUSC1, BZW2, CDK5RAP3, MAN2C1, RBM6, ZNF274, HDAC10, PUS1, PITPNM3, PIP5KL1, GDAP1, TMEM79, VCP, GALE, NAP1L1, HSD17B6, FANCM, UVSSA, PUM1, PLD2, GCLC, PEX6, PPRC1, SENP5, LRRK1, SLC2A8, CLOCK, ZFPL1, MUS81, SPIN1, GCDH, OBSCN, FHL3, ARHGEF40, SMC4, KLHL36, YTHDF3, LRR1, XPA, CSGALNACT2, SMG8, WDR81, TAF1C, U2AF1L4, USP34, ABCD4, ZNF530, PFDN5, STING1, EVPL, FKTN, PCED1A, ARID4A, CCDC120, THOC1, CBY1, FOXP1, MAPK7, SREK1, RNF123, RHPN1, KRABD4, PDE3B, HMGN3, ANAPC5, PABIR3, NME6, MGAT4B, ATP6V1E2, YPEL5, ULK3, PIGA, NAXD, USP28, SLC35F3, PIDD1, HERPUD2, TSC22D2, COP1, KAT2A, SFI1, RPS29, CEP44, CUL7, SH3GLB1, PTRH2, CLK2, CLK1, TSLIG3C, C4BPB, SS18L1, ANKS3, SPSB3, RGL2, HNRNPH3, RECQL5, WDR47, NAPB, ATP7B, CRY2, MCRIP1, MFSD8, MYT1L, C4orf33, ZNF789, C1RL, ZNF283, EIF1AD, FAM133B, ADAM9, DAGLA, ADAM15, CHKA, EPN2, CYRIB, ENTREP3, PPIL3, OVGP1, GORASP1, CHRNA9, CIRBP, RIN2, LIN7B, UBN1, AIRIM, NEK2, ZNF473, ADGRL1, DXO, SDHAF2, PLEKHG4, ZBED11, MARCHF6, GTPBP3, SMNDC1, KDM6B, NTAN1, TMEM259, PLAGL1, TBC1D16, CCDC66, EZH2, PPIL2, TRA2A, DNMT3B, PLA2G4B, NMT2, ATP13A1, TCIRG1, FANCL, MASTL, PHRF1, GRB7, CHTOP, JAG1, PLEKHA7, ARHGAP45, NAA40, VPS28, PLXND1, MSRB3, SENP7, KLC1, ZNF638, IL32, TMEM183A, TOX2, TMEM156, C21orf58, HMGCR, SYNGR3, GALNT6, PNISR, SKP1, ZSCAN32, TMEM276-ZFTRAF1, ARPC4-TTLL3, ZNF532, TCF25, ZNF707, MINDY2, KDM1B, FLAD1, ZNF195, DMTN, MATR3, BRD10, NRBP2, RBM3, MED16, CLASRP, SLC22A5, TSPAN10, PCF11, VEZT, CDK4, ELF3, AMPD2, ESPL1, NLRC5, ZC3H13, POLQ, ZSWIM8, CLCC1, THOC2, HMGN1, NEURL4, UNG, RPS6KA3, ATOSA, NONO, NELFCD, HROB, ZNF326, CCNE1, LARP7, NIN, BMF, PTK6, RMND5B, IL15, CWC25, CASP3, ING5, ZNF598, PRKCSH, MTG1, CNNM3, MTA1, PCNX4, PTPN6, FBXO31, KLHL21, TRIM11, FBH1, CELF1, PLA2G15, PLAAT2, TAFAZZIN, PKD1, RAD54L, TEAD4, SUCO, PRPF38A, STAT3, GIGYF1, NRP1, MIGA1, RPS6KB2, RAPGEF6, CLSPN, ZNF430, SLC38A7, SSH1, FBLIM1, ALG5, BIRC5, OGT, NUDT13, AFMID, CERS5, PNKP, DPP7, PRIMPOL, PIP4P1, HDAC6, ELMOD3, DNAJC2, GADD45B, APTX, NPHP4, RRM2, GPR153, TRAIP, ARPC4, ITGB1, KIAA0586, ALG1, NKTR, EPB41L1, ANGEL2, RTCA, DHRSX, FLOT2, DCTD, HEXD, PSEN1, CDKL5, SH2D2A, GPATCH4, RNPC3, FBXL6, CDK10, FADS3, FKBP14, MYO6, TOE1, NECAP1, GATD1, CCDC18, RPS9, GUCD1, STAT2, PDGFA, ARSA, FUS, APEX1, TAB2, REEP4, FBXL19, PHLDB1, NOL3, COQ4, AFDN, NAGK, LRIG1, TOR1AIP2, GBF1, CCNL1, SS18, JMJD1C, DAB2, EIPR1, USP37, ACO2, TIA1, RAP1B, DDAH2, PYCR1, ARFGAP2, SRSF11, FASTKD3, CDCA3, BRF1, FGD6, PRPS1, TMEM201, MEGF6, WHR1, ZNF317, ARRB1, PCSK7, OSBPL9, DENND4C, MTCP1, NASP, CNKSR1, MBTD1, CASP8, RBM39, SDR39U1, TSPAN31, CCDC78, RTEL1, RALGAPA1, DPH7, TUFT1, HCN3, TINF2, ZNF3, ZCCHC7, BRD9, CBARP, CYB5R5, SMYD4, ZNF440, CDC42BPA, LRRFIP1, SHMT2, NAB2, PPIP5K1, NUDCD3, RAD51AP1, SLC3A2, FGGY, NUDT2, CCDC138, NDUFC1, CARD14, ABRAXAS1, EXTL2, FANCA, ANAPC4, FANCI, GNPDA2, METTL14, PDCD10, STRN4, NCOR2, GBA2, APBB3, INTS14, USP40, PLEKHA2, POLG, UBE2D4, MMP17, PCMTD2, PBX4, KHK, CRTC3, THAP3, RFNG, POMZP3, PI4KB, AREL1, EIF4E, FRMD8, HMMR, WDR53, NAT9, MED12, PCK2, RCOR3, SH3BP5L, GUF1, DNAJC7, C6orf136, EMC9, FRYL, LIME1, MGA, ARIH2, POMT2, KLHL25, ZC3H11A, PPIB, WASF1, NADK, PRMT7, YPEL3, LMBR1L, PXK, DDIT3, SPACA6, C19orf44, GIGYF2, CCNT1, SLC39A13, ZFC3H1, SH2B2, BCO2, TRAF4, CYP1A1, ADPRM, EXOSC10, SYNCRIP, TPRA1, TMEM208, VARS2, GMIP, TBC1D2B, UQCC6, MAEA, PAQR5, PRKCD, DCLRE1C, ZNF263, NGLY1, CHDH, OBI1, ELF2, TP53I13, ZP3, DGAT1, DUS1L, PIGS, CARD8, ZNF778, MRC2, LMF2, METTL25B, HINT1, DHDDS, PXN, POP5, FBXO33, PPHLN1, OSBPL6, MRPL55, SYCP2, DNAJB4, ACTG1, TFRC, ADCY9, NBEAL2, MCTP2, LIPT1, NSUN2, FOXN2, RELT, PLEKHG3, ZSWIM9, TPM1, JMJD6, KAZALD1, GORAB, CDK16, TIRAP, CLCN2, PRKAB2, PACC1, PPCDC, PRPSAP2, ELFN2, BTN2A1, NUP54, REXO1, SNRPA1, MUC16, MED20, RPS6KL1, TXNL4A, RUFY3, ZFAND5, ZNF7, ZNF706, PER1, NPEPPS, DCAF7, IQSEC2, REX1BD, HPS5, INTS11, PEX2, CDAN1, WSB1, CSNK1E, LARP4, KIAA1328, CCNL2, PNKD, DDB2, CYB5D1, ZWINT, GPS1, RAB3IP, WDR83, FKRP, PHF1, RSRP1, INPP5E, FBXW9, MGAT5B, ZNF467, MTO1, BICD1, ZNF565, FBF1, BRPF1, ARHGEF10L, ETHE1, RPL13A, EIF4A2, UROD, TTC9C, IFT122, ZNF616, PIK3C2B, NT5C, SRSF6, MCM9, TBC1D10B, PSG4, LYRM1, SETD5, LCOR, NCS1, NIPA2, MEGF8, TRAPPC6B, BCL3, ZFYVE27, ZNF74, KCTD18, WHRN, GABPB1, SLC12A9, SLC29A2, ITPA, DENND5A, KDM3A, QTRT1, CASP6, VCF1, POFUT2, ARHGEF39, RPL10A, BET1L, NOS1AP, KIFC3, PITPNM1, ARHGEF9, KAT6B, GABARAPL1, DRG2, SVOPL, ARL13B, NR1H3, RRP7A, LMAN2L, SIRT7, MAGIX, WDR27, SUSD1, MFAP5, PABPC1L, RBL1, SPTBN2, TOP3B, COPS3, LSM14B, GABPB2, PRR5, NEK1, ZSWIM4, TSEN54, PCBP2, ABHD3, GLIS2, ABCA7, GSE1, DPM1, GOLGB1, TRIM41, MTHFD2L, TANC1, ESCO1, TTYH3, RPL22L1, TRMU, ENDOV, CBS, MIGA2, NPHP3, ENTR1, PACRGL, RBMX, CREBBP, OGFOD2, ARNT2, TNK2, TMBIM6, SAP30L, CPNE2, KLHL12, TMUB2, CLIP1, MLLT10, PIF1, CRTC1, DLG4, UBXN11, TNFAIP2, SYT12, LRRC28, ZNF527, SCYL3, SACS, PLK3, AKAP8L, INTS12, ATRIP, APEH, ZNF34, OGDHL, TTC7A, SLC26A11, AP1G2, CASP4, GPR137, SHPK, RHOT2, ABCB6, PARP10, CDK19, YJEFN3, VDR, DPY19L3, NUDT16L1, CACNB2, TUT4, ATP5MG, LHX2, PCNT, SNRPE, ACADVL, LAS1L, SNAP23, CEP120, TUBGCP6, ANXA2, RASIP1, HNRNPH1, LUC7L, PIP5K1C, MGRN1, ZNF302, HNRNPA2B1, PRPF39, ZMYM3, DCAF1, BRD2, TMEM94, SLC7A6, MRPL42, CORO6, ZYG11A, WDR55, ANKRD33B, BCLAF1, SGSM3, YJU2B, PACSIN3, TMEM80, TRDMT1, EED, GALT, PRP4K, RALGAPB, EXOSC8, SH3TC1, ATXN7L2, CAMTA2, CEP192, DUSP8, APBB2, TTC31, B4GALNT4, AKAP10, AAAS, UTP6, GTF2H3, ME3, CEP57L1, SUB1, HERC2, ADGRG1, SLC25A29, RPAIN, GGA3, SORBS2, ZNF138, MAPK12, ARRDC2, FANCG, ASPSCR1, CPNE1, BLTP3A, ZNF791, TSLIG1, ZNF821, IRF1, RNF44, TYK2, PKDCC, IMMP1L, CDK13, CCDC24, MPHOSPH9, EVA1C, PSME2, RNFT1, IRF9, SLC25A24, PABPC4, MUC1, TMCC1, POLB, LRPPRC, MITF, SLC29A1, C2CD5, IMPA1, TRMT10B, ITGA3, CDK11B, ZNF654, RNF31, RBM41, CYP20A1, TRA2B, P4HA2, BCOR, UPP1, MYCBP2, PDE8B, LARS1, ITFG2, BSCL2, HIC2, FCSK, P2RX6, KCNN4, SLFN12, KCTD20, CIMAP1B, PPIP5K2, PLEKHH3, DDX11, GMPPB, RSRC2, RGS12, ZNF17, MICALL2, METTL6, UNK, SAT1, DDX39A, BTBD2, EEF1D, EEF2KMT, MYH10, PPP1R16A, PLK4, SBF1, TSTD2, RFT1, LTBP4, R3HDM2, TTLL3, OXSM, ABCA2, ING4, HNRNPC, TSPAN14, RABGGTB, TMC6, CAP2, GLYCTK, DGUOK, NDUFA5, IQGAP3, REV3L, FIGNL1, MAPK6, UTP25, ULK4, PARPBP, KMT2B, WDR45, MED30, VCPKMT, RBMS2, ZDHHC20, MARCHF7, RETSAT, NUCB1, TECR, VPS33B, DISP1, FAM114A1, MIIP, DDX41, DHRS4, MITD1, NEIL2, MYPN, SACM1L, STK40, ZNF266, CLTCL1, OPLAH, LENG8, GTPBP2, QDPR, CTPS1, ING3, CENPT, TMEM59, RWDD3, KLC4, TTC12, PPP4C, SUGP1, FAM193B, ARAP3, CPSF1, TAF1A, METTL25, POU6F1, KIFC2, ABL2, MOSPD1, EHMT2, TLE6, FHIP1A, ARMC6, IP6K2, GIT1, MZF1, ZNF680, EIF4G3, PRRC2B, NDE1, WDR46, TMEM150A, UBE2C, TSC1, BAHCC1, CYP2R1, CREBZF, TINAGL1, USP48, ZNF35, CREM, HGS, SAMD11, POR, KIN, ZNF23, STRADA, DMTF1, TTLL5, TAF2, RACK1, HCFC1R1, ZNF823, ARSK, NISCH, POLR3F, DCAF11, DCAF5, PAPLN, CTC1, PSPH, EMSY, ALDH16A1, CCDC91, SF3B3, TSACC, MINK1, ADCK5, C5orf34, ZNF782, CTDP1, YDJC, DNAJB2, ALG11, ZNF678, TMEM39A, RPRD1A, CUTC, CLHC1, CLK3, ACTN4, DCTN2, CCS, EOGT, SP140L, RBM5, LZIC, NUP62, MAN2A2, ZNF92, MTERF4, COL25A1, ZNF227, PHB2, IFI27L1, MICA, ZNF28, C1orf35, GPATCH8, MRO, NOC2L, CTBP2, VAMP2, FAXC, HEATR5B, DBF4

Column: jcb_202512170_datas2.xlsx-siCon_cyto_vs_siCon_int-gene_name
Genes (999): TEX264, KCNN4, BCL3, EOGT, TAF1C, EIF4A2, RIN2, HMGN1, PPIP5K2, PRRC2B, PDE3B, NUDT2, SBF1, ZNF302, TMC6, CDK11B, STAT3, PLA2G4B, MAN2A2, NIN, ARHGEF39, LARS1, FLOT2, NLRC5, KIFC2, RAD54L, CREBBP, TMEM259, DISP1, TCIRG1, ATP13A1, APEX1, ING5, HCFC1R1, CDK4, BCOR, C19orf44, FUS, MAPK6, GLIS2, MRO, POLB, NT5C, PXN, NCOR2, CUTC, YTHDF3, PKD1, TAFAZZIN, WDR46, ARHGAP45, GOLGB1, CCNL2, RUSC1, PLK4, LRIG1, ATXN7L2, ITGB1, ALG5, CLCN2, EXOSC8, RTCA, SRSF6, MEGF8, PRKCD, KAT2A, TRA2A, CPNE1, TUFT1, LZIC, GALT, COL25A1, PPP4R3A, SLC29A1, AIRIM, SUSD1, APBB3, GTPBP3, ZNF195, MIIP, TUBGCP6, TBC1D2B, BTN2A1, RABGGTB, SIRT7, NUDT16L1, PLK3, ACADVL, ENTR1, CRTC1, RSRC2, SMG8, DRG2, POLR3F, SLC25A29, MED30, C2CD5, MIGA1, DPP7, GIT1, GPS1, UBN1, ZNF34, PRPF40B, NGLY1, MICA, RWDD3, JMJD1C, PTRH2, SH2D2A, BZW2, NUDCD3, PRP4K, ZNF266, STRN4, DDX41, KLHL21, LHX2, IQSEC2, OBI1, EPN2, TSLIG1, ENTREP3, DENND5A, ULK4, ME3, MAPK12, CTC1, CDK16, BORCS8-MEF2B, PNKP, PLD2, DCAF1, CARD8, TSACC, SYNGR3, CASP3, NBEAL2, POLG, ZNF616, SVOPL, OXSM, NOD1, BICD1, CREM, PARPBP, NECAP1, MAPK7, TAB2, SCYL3, BRD2, CYP20A1, CNNM3, HNRNPH1, FANCG, C4BPB, GMIP, SNRPB, RMND5B, ZNF789, CCS, AMPD2, SLC38A7, PLEKHA2, IMMP1L, C5orf34, TIA1, FBXO33, CCNT1, RCOR3, PRPSAP2, NUDT13, ZNF317, GRB7, DDAH2, ZNF35, CSGALNACT2, ARMC6, MYCBP2, ZNF527, CERS5, HNRNPH3, TTLL3, CDK13, FLAD1, NME6, NPHP3, QDPR, DHDDS, ANXA2, CCDC91, MITF, ZWINT, B4GALNT4, ZNF430, ARRDC2, NELFCD, GADD45B, PAQR5, ENDOV, ADAM15, TANC1, DLG4, LUC7L, BCO2, EMSY, PCBP2, SLC2A8, ZFPL1, CSNK1E, SMC4, EGF, RECQL5, FGD6, ESCO1, REXO1, EIPR1, DCAF5, CACNB2, ABHD3, TCF25, ZSWIM9, CPNE2, PIF1, ZNF654, EEF2KMT, IMPA1, RAPGEF6, GGA3, HEXD, MAN2C1, LRRC28, VDR, EED, VPS28, KIN, TTC7A, CHKA, CCDC78, MARCHF6, UBE2D4, ANAPC4, ALDH16A1, PACSIN3, CYB5R5, VCPKMT, ELFN2, MED16, SSH1, REX1BD, WDR47, LIN7B, PIP5K1C, AKAP10, USP40, MUS81, WASF1, SUB1, MARCHF7, RAP1B, PGAP2, ARPC4-TTLL3, RBM3, YPEL3, OSBPL6, TPM1, TMEM201, GCLC, TRAF4, CCDC120, ARHGEF10L, CELF1, PEX2, PLEKHH3, CYP2R1, CRTC3, PRMT7, KIAA0586, GIGYF1, PNKD, ADPRM, EXOSC10, CYB5D1, YJU2B, INPP5E, ANAPC5, METTL25B, NKTR, TSPAN10, SF3B3, DPH7, DXO, SPTBN2, SH2B2, ADCY9, PFDN5, PSG4, MOSPD1, SS18L1, RBL1, ARAP3, UQCC6, TAF1D, CYRIB, MAGIX, EIF1AD, RALGAPB, PIDD1, STRADA, ZNF821, UBXN11, CLSPN, NAPB, GTF2H3, SP140L, PLA2G15, MAEA, POU6F1, SLC52A2, DBF4, GBF1, MICALL2, ULK3, BLTP3A, PHLDB1, MGAT4B, MRPL42, FBXO31, RBM6, BAHCC1, ARSK, PPIP5K1, ZNF23, CHDH, CTDP1, CEP192, PRR5, TRA2B, KCTD20, ZSCAN32, NSUN2, POFUT2, FHL3, MGAT5B, USP28, FKRP, UNK, METTL6, AAAS, NUP54, NISCH, GABARAPL1, ZNF680, HMGCR, CCDC138, ZC3H11A, MCM9, P4HA2, SLC12A9, METTL25, ZDHHC20, WSB1, CENPT, APEH, SMYD4, ABCA7, SH3BP5L, YPEL5, ZFYVE27, IP6K2, NEURL4, BIRC5, NPEPPS, JAG1, SYCP2, ZNF678, ITPA, ZNF467, RNPC3, POP5, FOXN2, MYT1L, FANCI, NAA40, GALNT6, CCNE1, SLC39A13, TFRC, WDR53, CYP1A1, LTBP1, KCTD18, DCAF11, CRY2, IFI27L1, METTL14, LRRK1, VARS2, HERPUD2, KDM6B, CEP44, APTX, SUCO, ABCA2, NADK, KDM3A, PIGA, PITPNM3, RNF44, SNRPE, TMEM39A, CEP57L1, IRF1, USP34, TOX2, TYK2, CHRNA9, MASTL, RACK1, ADGRL1, RNFT1, RSRP1, TRMT10B, FAM133B, NPHP4, ZCCHC7, RRP7A, IQGAP3, TINAGL1, GMPPB, MPHOSPH9, POLQ, MYPN, TTC12, CIMAP1B, DNMT3B, FBXL19, BRD10, MRC2, LTBP4, HPS5, SMNDC1, TMEM208, TECR, SUGP1, REV3L, GIGYF2, FKTN, RBM39, HERC2, COP1, UNG, TOP3B, SLC29A2, CLHC1, APBB2, SKP1, U2AF1L4, ZNF791, MATR3, GUF1, SHPK, FIGNL1, RPRD1A, RPS6KB2, PLAAT2, BCLAF1, LRR1, GORAB, SENP5, TMCC1, TMEM183A, RALGAPA1, LYRM1, ITGA3, NOC2L, RNF13, FANCA, OGDHL, PLEKHG3, ZC3H13, DGUOK, DUSP8, DDX11, DCTN2, SACS, DGAT1, NOS1AP, WDR45, CIRBP, DDX39A, SPIN1, NAB2, LAS1L, TIRAP, ATP7B, MTHFD2L, SPACA6, ZNF28, MEGF6, KIFC3, MTG1, AP1G2, BMF, RBMS2, ARPC4, ZNF17, GABPB1, LIME1, SACM1L, MBTD1, SDR39U1, FADS3, ZNF440, VAMP2, ATOSA, FASTKD3, TNK2, TMEM59, ABL2, PRKAB2, PCF11, ARID4A, KDM1B, FGGY, TNFAIP2, PIP4P1, SNAP23, TRMU, GPR153, CASP8, RAD51AP1, PLEKHA7, GATD1, MLLT10, TMEM150A, ZBED11, SLC22A5, TSPAN31, SHMT2, KHK, POC1B, PNISR, KAZALD1, MFSD8, ALG11, MFAP5, RPL22L1, DCAF7, PABIR3, ADCK5, NOL3, BRF1, CPSF1, KLHL25, MRPL55, TSLIG3C, MSRB3, CAP2, GTPBP2, PDGFA, CBY1, PUM1, RPS29, ABCD4, MGRN1, GDAP1, RDH16, EMC9, ATRIP, MIGA2, STK40, MTERF4, LRRFIP1, XPA, MTO1, NDE1, VPS33B, ELF2, SAT1, PLEKHG4, EXTL2, PPRC1, PHB2, UTP25, NDUFA5, TINF2, STING1, MYO6, CASP6, ARNT2, CORO6, LSM14B, SLC35F3, FBXW9, UBE2C, ZNF3, SLC25A28, DHRS4, WHRN, ZNF707, EVPL, PHRF1, ZSWIM4, UTP6, NMT2, ZNF138, TTYH3, KIAA1328, TMEM79, OVGP1, RTEL1, HMGN3, NEK1, BRPF1, TBC1D10B, CHTOP, LRPPRC, TMBIM6, FBF1, GCDH, OPLAH, IL15, PDE8B, NASP, ANKRD33B, CASP4, EIF4E, KAT6B, BRD9, VEZT, RNF123, PCNT, PHF1, TRIM11, RPS9, RPL13A, ZYG11A, C1orf35, PSPH, ADAM9, AFDN, TTC9C, TTC31, EHMT2, PRPF38A, RFT1, INTS14, RBM41, NONO, NR1H3, ZNF565, TAF1A, PAXX, CLK1, PACRGL, EZH2, LARP4, ZNF227, LIN37, BET1L, RPS6KL1, MTCP1, MGA, WDR37, OBSCN, LENG8, NDUFC1, RBM5, TLE6, REEP4, PRPF39, SREK1, COQ4, CDC42BPA, ZP3, TSEN54, ZNF598, ZMYM3, DCLRE1C, NIPA2, WDR55, GSE1, CDK5RAP3, PRKCSH, NEIL2, FAXC, IL32, DNAJC2, NAGK, CBS, ARRB1, YJEFN3, LCOR, SDHAF2, PXK, POMT2, HGS, CEP120, CLK3, DNAJC7, SLC7A6, PIP5KL1, PPCDC, KLHL36, LMAN2L, TXNL4A, PARP10, PAPLN, ARFGAP2, LMBR1L, PTK6, CLIP1, NFKB1, PABPC1L, TUT4, KRABD4, FAM193B, DHRSX, C21orf58, TOE1, RPL10A, TBC1D16, UROD, MUC16, AREL1, PEX6, KMT2B, MINDY2, WHR1, NTAN1, ITFG2, SLC25A24, DPY19L3, GORASP1, HDAC6, HNRNPA2B1, EVA1C, VCP, IRF9, HIC2, NEK2, LAMA5, ELF3, MITD1, PYCR1, P2RX6, TMEM80, DENND4C, LARP7, FANCL, PIGS, ARIH2, FBLIM1, UPP1, SETD5, SAP30L, RELT, OGFOD2, ATP5MG, THOC1, CDAN1, PPHLN1, HNRNPC, SGSM3, TSTD2, ARHGEF9, POMZP3, ANKS3, ZNF638, CDCA3, USP48, DAGLA, PRIMPOL, SH3TC1, HMMR, OSBPL7, EIF4G3, FRYL, ACTG1, GNPDA2, VCF1, CTBP2, PLXND1, DAB2, FANCM, RASIP1, AFMID, MTA1, RGS12, UVSSA, ZFC3H1, PCK2, CDK10, RNF31, PCNX4, SENP7, ABRAXAS1, HCN3, GABPB2, MUC1, CCNL1, MCTP2, TSC1, TRAPPC6B, NAXD, GPATCH4, SRSF11, PSME2, HSD17B6, PSEN1, GPATCH8, TMEM156, HEATR5B, HINT1, WDR81, TRAIP, TMEM94, ANGEL2, STAT2, ZSWIM8, ZNF823, ASPSCR1, MMP17, POR, CCDC18, KLHL12, FBXL6, SLC3A2, SYNCRIP, DNAJB4, ZNF532, PDCD10, KLC1, ARHGEF40, ZNF782, C1RL, ACTN4, ADGRG1, SPSB3, CWC25, DUS1L, EPB41L1, ESPL1, SLFN12, ALG1, C6orf136, RPAIN, ETHE1, PITPNM1, CBARP, SNRPA1, SYT12, DPM1, FOXP1, CDK19, QTRT1, DGKD, SLC26A11, ZFAND5, ABCB6, ZNF473, ELMOD3, CTPS1, RHOT2, ZNF92, TSPAN14, ZNF283, MYH10, PPIL3, GBA2, PRPS1, NRP1, ZNF74, PBX4, GLYCTK, GPR137, PCSK7, ZNF706, TOR1AIP2, JMJD6, OSBPL9, PABPC4, ZNF274, LMF2, BTBD2, RRM2, RFNG, CAMTA2, EEF1D, TCEANC, PPIB, CNKSR1, PI4KB, BSCL2, OGT, DMTN, TTLL5, NUP62, COPS3, WBP1, ARSA, NAP1L1, PKDCC, FHIP1A, THOC2, DNAJB2, CDKL5, CARD14, MZF1, DDB2, C4orf33, PUS1, RPS6KA3, MINK1, SH3GLB1, CLK2, ATP6V1E2, RETSAT, PER1, CLOCK, NAT9, HROB, BTRC, CCDC66, FKBP14, SORBS2, NAPRT, NCS1, GUCD1, ZNF7, FCSK, DCTD, TEAD4, NUCB1, RAB3IP, TMUB2, FBH1, RUFY3, CLTCL1, TAF2, TSC22D2, YDJC, TP53I13, KLC4, R3HDM2, CCDC24, IKBKE, USP37, RBMX, PPIL2, CREBZF, TRDMT1, ZNF778, MED20, DMTF1, FAM114A1, INTS12, THAP3, ZNF530, GALE, PTPN6, PPP1R16A, FRMD8, ACO2, TPRA1, AKAP8L, LIPT1, LZTR1, CLCC1, ING3, PCMTD2, ING4, ARL13B, PLAGL1, PPP4C, WDR83, WDR27, MCRIP1, CLASRP, PACC1, SFI1, RGL2, SS18, AGPAT3, TRIM41, ZNF326, IFT122, ZNF263, NRBP2, SAMD11, MED12, RHPN1, PIK3C2B, PCED1A, DDIT3, CUL7, HDAC10, INTS11
